Paper: PMC5855786
Source: Rummagene, which extracts columns of genes from supplementary tables. Genes are given as human symbols even where the study used another organism, and not in the table's order.

Column: ijms-19-00564.nxml--Gene_Carrying_Mutations
Caption: OPA1, whose gene mutation is associated with a dominant optic atrophy disease [9] (**Table 1**)  Human disorders associated with disturbed mitochondrial dynamicsOPA1 and OPA5MFN2GDAP1DRP1LETM1DNM1LSLC25A46WBSCR16
Genes (6): DNM1L, GDAP1, LETM1, MFN2, RCC1L, SLC25A46
